Paper: PMC9204424
Source: Rummagene, which extracts columns of genes from supplementary tables. Genes are given as human symbols even where the study used another organism, and not in the table's order.

Column: fcvm-09-886995.nxml--Gene
Caption: (Roche, Switzerland). The relative expression level of genes was analyzed by the 2–ΔΔCT method. **Table 1**  List of primer sequences used for qRT-PCRGAPDHLINC00702LINC01094LINC00092TRHDE-AS1SPP1TREM1GPM6ACCL19CR1NCAM1CNTN1TLR8SDC1COL6A6
Genes (11): CCL19, CNTN1, COL6A6, CR1, GAPDH, GPM6A, NCAM1, SDC1, SPP1, TLR8, TREM1
